Gene lists read by software from the paper's tables and supplementary files (Rummagene). Names were converted to human gene symbols, whatever the organism studied; row order is not kept.

Genes (720): ASL, YWHAB, PGK1, COL2A1, EFEMP1, SOD2, ACTN1, SHMT2, ARPC5, IDH2, PSMC4, CD44, GP1BA, PEPD, HSPD1, F10, TALDO1, S100A9, ANGPTL6, CORO1A, F11, LMAN1, H6PD, ALDOA, PSMD3, APCS, ATRN, LDHB, CKM, MYO18A, BLMH, SOD3, ACTN4, F12, COLEC11, CDH1, ADH1B, MST1, JCHAIN, ANXA5, HSD17B13, LTF, CRYL1, IGLL5, ANPEP, PSMD13, QPRT, NPM1, C4BPA, HAAO, FAH, PSMA1, ARPC3, ARPC1B, TFRC, GPLD1, MBL2, LOC102724971, PAICS, IGF2R, FBP1, RBP4, HBB, GPX1, LCN2, ORM1, SELENBP1, IL33R, SPATC1, NRP1, PPP2CA, NDRG2, FCGR3A, CHST9, BLK, PROC, RPL12, SERPINA7, ADH4, GALK1, C9, EEF1G, FCN2, CA2, C1R, PSMB10, HGFAC, PRG2, KHK, CD5L, MDH2, ETFB, OLFM4, YWHAE, AGXT, HSPG2, EIF3I, MIA3, CFAP44, COPE, APOC4, ADH1A, PI16, PSMB1, PRPS1, AKR1A1, PIGR, MDH1, ACTR3, HSPB1, RAP1B, AOX1, CREBZF, VASN, ECHS1, ALDH8A1, LUC7L3, ARCN1, C1QA, LDHA, ATP6V1A, COL6A3, C1QTNF3, FH, AKR7A2, FGG, IQGAP2, RPL11, SEC23A, RPS13, PSMA5, PNPO, GALT, PSAT1, NANS, TUBA1C, PSMC5, GLDC, LGALS1, TPI1, ACADM, HSPE1, IGFBP6, ARPC2, PSMD6, ALDH9A1, SHMT1, CFHR4, C1QB, C4BPB, TUBA1B, PSMB8, HSD17B10, SAA4, CTH, MGST1, CCL18, ALAD, RELN, PRDX5, ACLY, FTCD, REEP5, TF, AARS1, MASP1, ALDH6A1, ACAA1, DCTN1, SORD, ALDH5A1, TNC, PRDX1, HPR, COL18A1, CP, PRDX6, KIAA1958, LPL, FCRL5, PBLD, SERPINA5, RPS3, ERN1, PDLIM5, ENO3, ALDH1A1, GNMT, PPIA, PSMA4, VTN, CD163, CPB2, ECM1, NAGK, CSRP1, GALE, FGL1, XRCC6, ACADS, XDH, NAMPT, DLST, GYS2, RPS3A, PSMA7, MB, CDC42, VCAM1, ALDOB, ACY1, NNMT, GOT1, RPL23, ANKRD34B, F8, TGFBI, MAN2A1, SLC2A2, TUBAL3, PSMA3, HSPA8, DNAAF2, HNRNPD, SURF4, GSTO1, C3, SHBG, RDH16, IGF2, STOM, MMP9, PSMD14, CFD, PSMB2, COLEC10, COL6A1, MTHFD1, ATP5F1B, CLU, CFHR2, MYL6, GPX3, ORM2, C1RL, PROZ, VNN1, CAVIN4, BDH2, COPA, SLC3A2, NADK2, PSMA2, COL1A2, EPX, F2, SERPINA10, A2M, P4HB, OR13A1, PFN1, GATM, FETUB, EXTL2, PSMB6, ITIH1, SEC31A, AZU1, GPX2, PFKL, PM20D1, KYNU, S100A8, RNF14, LGALS7, HAL, RTN4, LAP3, IGLL1, PSMD2, PON3, DPP4, FKBP4, SUB1, CPS1, SARS1, RAB7A, RPL5, SAMD9L, ITIH2, LRG1, PTGR1, COPB1, CDH13, ABHD14B, HMGCS2, TUBB, C1S, EIF3F, DECR1, EEF1D, PSMC1, DPYS, SERPINE1, MAT1A, MTUS2, HPD, CAT, PRG4, CDHR2, ATIC, PLTP, QSOX1, ECI1, COPG1, PRSS3, WDR1, ACAA2, UPB1, GPT, ACTR2, RAB8A, BHMT, HNRNPA2B1, AFM, ELN, PSMD7, GAPDH, EMILIN1, LOC102723407, ARPC4, HBA1, SELENOP, CLIC1, DNAJA1, PSMC2, ACO1, DHRS1, CA1, LRRTM2, HP, A1BG, CARHSP1, PGAM1, INTS4, HSPA5, RACK1, QDPR, TYMP, HINT1, RAN, FCGBP, SERPING1, SERPINC1, CRYZ, GDA, PGD, MPO, HSP90B1, FN3K, PHKG2, SDC1, SPTAN1, RPL15, SPR, C4B, YWHAZ, CAP1, EPHX1, PCYOX1, CCT4, PC, S100A11, SAA1, SYNCRIP, LAMC1, DBH, GSTZ1, BTD, GOT2, ECHDC1, BLVRB, C8A, PLG, EIF3B, ALDH4A1, FTL, ESD, CNDP2, FTH1, PSMD4, BCHE, GPHN, DCXR, SPTBN1, PSMB9, COL1A1, LYZ, SERPINB3, B2M, ADH5, UGP2, HBD, ECH1, C6, IGFBP5, CETP, PCCB, RRBP1, UBA1, REG3A, TUBA4A, DARS1, ETFA, HSPA4, H3-7, BGN, CFB, RPS4X, IDH1, HMGCL, PRDX3, ACAT2, ITGB3, APOC3, LUM, AGT, APOC2, MAN1A1, PROS1, TRIM23, PSMD11, ACAT1, TTN, CPN2, PLXDC2, HNRNPK, ASPDH, ARF6, SELL, PRPSAP2, CALML5, SPP2, ACADSB, FCMR, VPS35, OTC, VWF, ZNRD2, ITIH3, SOD1, CFP, EPHX2, ABAT, CTSD, PSMB5, MYH9, PON1, SERPIND1, FCN3, TTR, GDI2, UROC1, PCK1, GSTM4, RPS7, ASS1, LTA4H, HSP90AA1, COMP, EEF2, ALDH16A1, SERPINA6, F9, PCOLCE, GCDH, ITGA2B, MASP2, CPN1, PIP, PPP2R1A, AKR7A3, OIT3, PTGDS, APOL1, ALDH7A1, TGM2, CASP14, PRTN3, GFPT1, CRYM, F5, AKR1C4, AZGP1, PSMD12, CST3, PSMD8, EEF1B2, MGAT4A, SRP14, LTBP1, EIF3K, OPLAH, TUBB8, SAA2, AGL, RAB14, C2, BHMT2, ADH6, DPYD, APOC1, HGD, ACSL1, ALDOC, CD14, LRP1, F13B, PSMB4, PRPSAP1, TIMP1, DERA, PEBP1, YWHAQ, F13A1, SERPINF2, PGLYRP2, DNPEP, G6PD, ITPR1, RAP1A, C5, PYGL, VTI1B, RIDA, PYGM, NIT2, CAND1, UGDH, TSGA10IP, PSMD5, COPB2, LBP, GPD1, PNPLA8, CSF1R, SERPINA3, CFHR5, CRTAC1, IGFALS, KNG1, YWHAG, CES1, PUS10, PSMA6, ACTBL2, AHCY, DCTN2, TUFM, THBS4, GGH, PKLR, ADH1C, ITLN1, INHBC, NAPRT, APRT, PHGDH, CRISP3, GFUS, PCCA, C1QC, GC, CA3, PDIA3, APOA2, IGFBP4, VCP, RPSA, SERPINA1, GSR, TPP2, PROCR, APOA1, ELANE, APOE, ENO1, TMT1A, CARD9, FCN1, APOH, FABP1, ANXA1, RPL7, SULT1A2, FGB, FGA, C8G, PYGB, NME1, CFAP251, HNRNPR, PRKAB2, TPP1, IGFBP3, MUC5B, TLN1, EIF3A, ADAMTS13, MACROH2A1, VARS1, VIM, DYNC1H1, CFL1, RPL30, FN1, C8B, FASN, CDH5, C16orf46, APOM, CFH, GLUL, AHSG, ALDH1L1, LPA, APOD, RBM5, HABP2, CFHR3, CYB5A, PTX3, COASY, SERPINA4, HSPH1, RNASE4, SDCBP, CBR1, PSMB3, SERPINF1, ALDH3A2, ATAD2, UQCRH, ACTB, PSMD1, CTSB, FBLN1, PSMB7, SULT2A1, GBE1, TXN, HPX, GLYAT, CTSG, CAPZB, CLTC, GRHPR, C7, ADIPOQ, COMT, HSP90AB1, GANAB, REEP6, PCBD1, RASSF6, FERMT3, PKM, AMBP, EML4, RPS5, NUCLEOLIN, KLKB1, ANG, RPL7A, C4A, APOF, LCAT, CFHR1, LCP1, TKT, CRP, ARG1, ITIH4, XRCC5, EIF3M, TKFC, CFI, ABCB9, VCL, PSMC3, PSME1, IGF1, PCK2, PRMT5, SAT2, LGALS3BP, H4C1, CIZ1, GNE, FLNB, ADK, PSMC6, CNDP1, PPBP, PGM1, HRG, PCBP1, RPLP2, PRDX2, FHL1, APOA4, ACTG1, ALDH2, F7, CDA, PZP, PCYT2, CAMP, APOB, ISOC1
Column: peerj-11-16590-s009.xlsx-Proteins-Gene_Name
Caption: control and HS groups identified a total of 7,174 peptides corresponding to 884 proteins (**Table S1**)  The full list of all the identified 884 proteins  Click here for additional data file

Paper: PMC10725172
